Paper: PMC9472018
Gene lists read by software from the paper's tables and supplementary files (Rummagene). Names were converted to human gene symbols, whatever the organism studied; row order is not kept.

Column: BTM2-7-e10302-s008.docx-1-Target_genes
Caption: some modifications from fresh porcine meniscus tissue as described previously (more details in Data **S1 1.1**)  Appendix S1: Supporting Information  Click here for additional data file
Genes (5): ACAN, FN1, GAPDH, SOX9, TNC
